Source: Rummagene, which extracts columns of genes from supplementary tables. Genes are given as human symbols even where the study used another organism, and not in the table's order.

Genes (279): APOE, CENPF, CCL20, GPR183, FOXP1, SLC1A3, MFAP4, COL5A1, DCN, CD79A, PLAC9, MS4A6A, IL32, DCBLD2, LTB, COL1A2, CTSL, HMGB2, CRABP2, EREG, C19orf33, SFRP2, INHBA, CKS1B, PTGDR, NKG7, MYL9, CLEC2D, THSD4, MT2A, ANGPT2, CD3E, APOC1, ADAMTS6, OGN, TPSB2, AREG, TNNC1, FTH1, BGN, CD14, CPE, EZR, RGS16, PLEK, TUBA1C, CD74, CTHRC1, HCST, FN1, G0S2, NNMT, TUBA1B, CD81, NAMPT, TYROBP, ACSL4, RNASE1, IFITM1, C3, FYB1, IL1RN, HLA-DQA1, STC1, PLAUR, RGS5, CRYAB, GNG11, RGS2, KLRD1, SLC47A1, JCHAIN, XCL2, NET1, H4C3, IL33R, MDK, PTTG1, PTPRCAP, GNPTAB, CLDN5, AIF1, GNLY, CCL4, FGFBP2, COL5A2, LCP1, TNFAIP6, STMN1, LEPR, COL11A1, SGK1, NHERF2, CD8A, COL1A1, MGP, SOD2, BIRC5, GLUL, CD3D, CCL4L2, TNF, COXFA4L2, CLU, HLA-DRB5, CD68, HIGD1B, H2AZ1, SERPINE1, CD79B, CD83, HLA-DMA, COL18A1, MS4A7, PRF1, CEMIP, CDC42EP3, ANXA2, C1QB, CYTIP, CEBPD, HDC, CRABP1, AHCYL2, TPM1, OLR1, PLVAP, DEPP1, ASPM, SOD3, BANK1, CD37, ITGAX, CALCRL, PTN, THBD, KRT18, PHACTR1, CXCL3, AQP9, ACTA2, RARRES2, CSF1R, GZMH, SPP1, HLA-DQB1, GZMB, TUBB2B, PCLAF, TPSAB1, LY9, C5AR1, SPOCK2, IGFBP6, CST7, ASS1, KLRB1, HMGN2, ECRG4, CXCL2, MS4A1, SLC38A2, EMP1, SERPINF1, CD69, CAPG, STAB1, GZMM, C1QC, IGFBP3, TOP2A, SH3BGRL3, SPARCL1, CCNB2, LSP1, NCOR2, ADM, CCL5, FBLN1, LEPROTL1, COL4A2, MT1A, HSPA6, PHLDA2, CCL3L1, DUSP2, IL1B, HLA-DPB1, GZMK, IL7R, CD7, EGFL6, TNFRSF13C, IGFBP7, CD2, S100A8, NUSAP1, TREM2, TPM2, PHLDB2, BNC2, COL9A3, UBE2S, TUBA1A, GATA2, UACA, RBP7, FCN1, PECAM1, CXCL14, CKS2, CALD1, PTPRC, TIMP1, PTGDS, PLK2, CRIP1, HLA-DRA, CXCR4, THY1, CTSD, SLC26A2, CCL3, MME, FCGBP, IGFBP5, UBE2C, CPA3, SERPINE2, GZMA, COXFA4L3, COL4A1, XCL1, SELL, PTPN13, HMOX1, BLTP1, C1QA, HLA-DPA1, FCER1G, HLA-DRB1, CCR7, TM4SF1, FOLR2, KCNMA1, TAGLN, PLPP1, CORO1A, HPGD, SARAF, CCN2, CD302, APOD, SLPI, MFGE8, C11orf96, CXCL8, IGFBP2, GADD45G, CXCL1, BCL2A1, PRSS23, THBS1, PLIN2, SOX4, SFRP4, SPRY1, CD52, LCK, LYZ, HPGDS, CTSW, MT1M, FLT1, GPR34, SLC4A4, RAC2, CST3, S100A9
Column: 12967_2025_6935_MOESM4_ESM.xlsx-Cluster-Unnamed_6

Genes (148): SPARCL1, LY9, CRIP1, RBP7, C11orf96, TOP2A, BIRC5, PLVAP, HLA-DPA1, CXCL8, GZMM, CXCL14, SERPINE1, KCNMA1, COL5A1, MT1A, MS4A1, GZMH, THBD, HIGD1B, CENPF, OGN, IGFBP6, CD37, TNNC1, RGS16, H2AZ1, MYL9, CCN2, GNLY, FLT1, GZMB, CORO1A, NNMT, TAGLN, STC1, GZMK, CD8A, PHACTR1, MGP, CD3D, SLPI, MFAP4, CLDN5, TUBB2B, HLA-DPB1, ADM, LEPR, IL7R, CCL3L1, CTSW, CRABP2, IGFBP7, TPM1, CD7, CCL4L2, KLRB1, CLU, PTPRCAP, GADD45G, NHERF2, DEPP1, CD79A, JCHAIN, C1QA, GZMA, CCL5, CD74, PLAC9, CST7, HLA-DQA1, CALCRL, TUBA1C, SERPINF1, SPRY1, HMOX1, TM4SF1, C1QC, SFRP4, TNFRSF13C, TPM2, CD69, TYROBP, DUSP2, BANK1, H4C3, CRYAB, ECRG4, PECAM1, RAC2, IFITM1, CD79B, UBE2S, AIF1, PTTG1, HLA-DRB5, MT1M, PTGDS, SPP1, SLC26A2, NUSAP1, HSPA6, ACTA2, LSP1, DCN, BGN, SOD3, CD14, PTN, CD2, CRABP1, XCL2, IGFBP5, THY1, PCLAF, FCER1G, IL32, CCL3, CKS2, RGS5, CD3E, IL1B, EZR, C1QB, PLPP1, UBE2C, CPE, SELL, IGFBP3, HLA-DRB1, COL1A2, CD52, C19orf33, NKG7, GNG11, HLA-DRA, DCBLD2, APOD, CCR7, LTB, STMN1, MT2A, FBLN1, MFGE8, CKS1B, CALD1, SFRP2, ANGPT2
Column: 12967_2025_6935_MOESM4_ESM.xlsx-Celltype-Unnamed_6

Genes (211): FABP5, AKAP12, OLR1, KLF2, IER2, CKS1B, LYZ, IL1B, TNFSF10, MT1X, MX1, COL1A1, CCL3L1, TYMS, USP53, CCL4, CCL5, HPGD, SPARCL1, SLC26A2, MTSS1, PLTP, TNFAIP6, HILPDA, IGFBP6, HDC, PMP22, ZFP36L2, KCNMA1, VCAN, ACSL1, TMIGD3, SLPI, SLC25A37, SAP30, HMGN2, MRC1, IGFBP2, BATF, TPSB2, ID1, EGR1, CRABP1, MGLL, SLC47A1, IL33R, H1-5, S100A9, COL9A3, S100A12, TIMP1, TYMP, CXCL10, TOP2A, HBEGF, AQP9, TPM1, CCL4L2, NUSAP1, TFRC, IFIT1, IL32, GPR183, CCL20, ATP5ME, HES1, TSC22D3, FKBP5, CCR7, RBKS, MMP19, STMN1, KRT18, BNIP3L, ANKRD36B, MXD1, TMEM205, PDK4, HAMP, PTGDS, HERPUD1, HPGDS, SERPINE1, CD69, SOD2, BCL2A1, THSD4, CEBPD, FTH1, CD52, RHOB, NKG7, SFRP2, CTSD, SLC2A3, CSTB, H4C3, TNF, TAGLN, ITGB8, CTSL, CALD1, NUPR1, NR4A2, MS4A2, GPNMB, PPIF, CRABP2, SLC16A10, G0S2, RAC2, KIT, TNNC1, PLAUR, RNF144B, CTSC, APOC1, IL1RN, ATF3, GATA2, MKI67, TXN, SAT1, HMGB2, ATP13A3, CXCL8, SMAP2, CCL3, SLC18A2, CCL8, OASL, ECRG4, ACP5, ZFP36L1, CXCL5, JUNB, MMP9, SESN1, ITM2A, S100A10, GPR34, LMNA, SGK1, MIF, MT2A, CALB2, S100A8, CPA3, LEPR, BACE2, S100A6, CD163, ID2, ETS2, IFITM2, ADM, PFKFB3, C1QC, ADIRF, S100A4, CXCL1, SELPLG, EREG, IFI27, FTL, CXCL3, PCLAF, IGFBP5, CX3CR1, PDE4DIP, SPP1, CCN2, AREG, PLIN2, CDC42EP3, OGN, DDIT4, FCN1, H2AC20, SFRP4, CENPF, MDK, FN1, DCN, C19orf33, TUBA1B, COL1A2, H2AZ1, ECEL1, CAPG, HLA-DRB5, TPSAB1, HMGB1, CLU, SLC1A3, CD14, VSIG4, FOS, BTG2, MGP, FLNA, PTTG1, THBS1, PMAIP1, PLEK, PLA2G7, CH25H, CYP1B1, COXFA4L2, AMPD3, PTN
Column: 12967_2025_6935_MOESM4_ESM.xlsx-Myeloid_immune_cells-Unnamed_6

Genes (153): IL1R1, INHBA, MT1A, IGFBP3, DCN, LGALS3BP, FTH1, CXCL8, COX4I2, SLPI, TAGLN, VWA1, SOD2, RALA, NQO1, RAMP2, BGN, MX1, IGFBP6, PRKAR1A, MYL9, KLF2, COL1A2, INSR, FTL, FOSB, SQSTM1, CSRP1, SFRP2, FABP4, MT2A, CXCL12, TUBB6, SLC26A2, C2CD4B, PLAC9, PDGFRB, CEBPD, SLC7A2, CRIP1, TIMP4, ESM1, CTSL, GLRX, SLC7A11, THBS1, PTN, TXNRD1, PLVAP, SOD3, RGS5, CALD1, RGCC, FRZB, MT1M, APOLD1, FGL2, PGD, HMOX1, MMP1, JUND, HSPH1, ITGA2, STC1, VWF, COL1A1, CLEC14A, CPE, CYGB, OAZ2, AKAP12, TXNIP, SLC2A3, IVNS1ABP, AKR1C3, FAM107A, UBC, FLT1, DNAJB1, IL33, SERPINF1, SERPINE1, MT1E, OGN, TPPP3, RGS16, EFNA1, IL6, LIF, DDX39A, AKR1C2, TXN, TPM2, ID2, CRYAB, ITGA6, ADIRF, AKR1C1, C11orf96, SAT1, SPRY1, APOD, FBLN1, PTGDS, HIGD1B, PLPP1, DDIT4, NEDD9, APOE, AGT, S100A4, SELE, ICAM1, NHERF2, COL3A1, CRABP1, HYAL2, HLA-A, ADM, EFHD1, THY1, HES1, INSIG1, ACTA2, FABP5, GRB10, SFRP4, COXFA4L2, KCTD12, IER2, ACKR1, CYP1A1, MYH11, CCL14, RND1, SOCS3, KLF4, CLU, C1S, TNFRSF4, CAVIN2, DEPP1, KCNMA1, FGF7, IGFBP5, IFI27, IL24, IFI44L, PGF, LEPR, HMGA1, SELENOM, ID1
Column: 12967_2025_6935_MOESM4_ESM.xlsx-Stromal_cells-Unnamed_6

Paper: PMC12363136
